Paper: PMC7826244
Source: Rummagene, which extracts columns of genes from supplementary tables. Genes are given as human symbols even where the study used another organism, and not in the table's order.

Column: JHE2021-6623904.nxml--Symbol
Caption: high betweenness centrality (Table 2), nodes among the high BC, CC, and degree nodes (**Table 3**)  Nodes with high BC, CC, and degree valuesTSPOTP53AKT1EGFRVEGFAIL6MTORCDH1CXCR2SMAD4XRCC3METUBBPARP1GJA1
Genes (19): ADAM17, BNIP2, BECN1, AURKA, ABCA1, ANG, ANKRD6, ABCE1, CA9, ANXA1, ATP2A2, APC2, ATP2A3, AXIN2, BRCA2, ALCAM, CALML3, AKT1, BIRC5

Column: JHE2021-6623904.nxml--Symbol_1
Genes (19): CHAF1B, CCNH, CCL20, CCR4, CDKN2A, CDKN1C, COL17A1, CHAF1A, CDK4, CD207, CCL5, CDKN1B, CD68, CCND2, CASP7, CCND1, CD44, CDH1, CD14

Column: JHE2021-6623904.nxml--Symbol_2
Genes (19): CSNK1E, CXCL2, CXCL3, DIABLO, CXCR1, DCN, DICER1, DDX3X, DNMT3B, CYP26B1, DNAH8, CP, ACKR3, CYP1A1, DCTN6, CYP2E1, CXCR2, DPAGT1, DNAJA3

Column: JHE2021-6623904.nxml--Symbol_3
Genes (19): DSG1, FGF2, ENG, ELAVL3, EGFR, DUSP1, GAD1, ERCC2, EDNRB, GHRL, E2F1, GJA1, FHIT, SUPT20H, DSC2, GDNF, FADD, EGR1, DSG2

Column: JHE2021-6623904.nxml--Symbol_4
Genes (19): HMGA2, IL38, ICAM1, HBA1, GSK3A, HMGB1, GSTM1, HOXA9, GPX1, HNRNPD, HSPG2, GSTO1, HSPA5, ICAM3, GRIK2, HOXA10, GRM5, HPSE, GSTP1

Column: JHE2021-6623904.nxml--Symbol_5
Genes (19): LCN2, LDHA, MGMT, MSI1, MMP1, ITGB4, LAMC2, LBX1, LIN28B, ITGB2, KLF8, IL6, KLF4, MMP7, KDR, MAPK14, MOK, KRT19, MET

Column: JHE2021-6623904.nxml--Symbol_6
Genes (18): PARP1, NAT2, MTA1, OPRM1, MT3, PABPN1, MTOR, NES, NNMT, OAZ1, PGK1, MVD, PDPN, PDK1, MT1A, NRP1, MYCBP, MTHFR

Column: JHE2021-6623904.nxml--Symbol_7
Genes (19): PTMA, PTPRJ, PHLDA1, PRDM14, PTPRZ1, PTGS2, PROM1, PTPN11, PTPRR, PROX1, PIK3CA, RAF1, PIM1, POLRMT, POFUT1, RASGRP3, PREX2, POLG2, PRKAB1

Column: JHE2021-6623904.nxml--Symbol_8
Genes (19): S100A2, SLPI, SIRT3, RPL30, SIRT1, REST, S100P, RPS17, SEMA3C, S100A9, RPL37A, SMAD2, S100A4, S100B, S100A7, SLC2A1, SMAD4, S100A1, SF3B3

Column: JHE2021-6623904.nxml--Symbol_9
Genes (19): SOD2, TERT, STAG2, TGFB1, TLR3, SMC2, TFRC, SOX2, TIMP4, ST14, TGFBR2, TNFRSF11B, TLR2, SMURF1, TGFBR1, STAT3, TLR4, TIMP3, SRF

Column: JHE2021-6623904.nxml--Symbol_10
Genes (17): WNT2B, VEGFA, TNFSF10, XRCC3, TWIST1, TP73, YES1, XRCC4, XRCC1, UBB, WIF1, TXNRD2, WWP1, TP53, XRCC2, TSPO, ZBTB7A

Column: JHE2021-6623904.nxml--Gene
Genes (15): MTOR, TGFB1, EGFR, CDH1, TSPO, FGF2, CDKN2A, KDR, TP53, MAPK14, IL6, CCND1, STAT3, VEGFA, AKT1

Column: JHE2021-6623904.nxml--Gene_1
Genes (15): EGFR, MAPK14, OAZ1, MMP1, EGR1, CDK4, BIRC5, CHAF1A, CD68, STAT3, TSPO, RAF1, CDKN1B, IL6, FGF2

Column: JHE2021-6623904.nxml--Gene_2
Genes (15): TP53, PARP1, TSPO, IL6, AKT1, XRCC3, VEGFA, GJA1, SMAD4, MTOR, CDH1, EGFR, UBB, MET, CXCR2
